Paper: PMC12301984
Gene lists read by software from the paper's tables and supplementary files (Rummagene). Names were converted to human gene symbols, whatever the organism studied; row order is not kept.

Column: DataSheet1.xlsx-Table_S3-Bipolar
Genes (818): A4GALT ABCC6 ABO ACOT6 ACSL5 ACVRL1 ADAM12 ADAMTS7 ADAMTS9 ADAMTSL4 ADCY10 ADGRE2 ADGRG3 ADGRL4 ADH1B ADM ADORA2B AGXT ALAS2 ALLC AMH AMN ANGPT2 ANGPTL4 ANKRD1 ANKRD18A ANKRD18B ANKRD20A1 ANKRD22 ANKRD30A ANKRD30B ANKRD30BL ANKRD36 ANKRD36B ANKRD36C ANKRD62 ANKS4B ANXA2 APCDD1L APOA2 APOBEC3A APOBEC4 APOL1 APOL4 APOL6 APOLD1 AQP1 AQP7B AQP8 ARC ARGFX ARHGEF39 ARID5A ARL17B ARSI ARSJ ART4 ARTN ASPG ATAD3C ATP5MGL ATP6V1B1 ATP6V1C2 BACE2 BAG3 BATF2 BAZ1A BCAS1 BCL2A1 BCL2L14 BCL3 BCL6 BCO1 BDKRB1 BEST3 BGLAP BIK BOLL BSND BTBD19 BTLA C11orf91 C11orf96 C12orf56 C13orf46 C17orf78 C19orf18 C19orf33 C1QTNF8 C1QTNF9B C1R C1orf162 C2CD4A C2CD4B C2orf66 C4A C4B C6orf132 C7 C9orf153 CA1 CALCR CALML4 CAPN12 CASP4 CATIP CATSPER1 CATSPERH CATSPERZ CAV3 CCDC144A CCDC175 CCDC18 CCDC194 CCDC7 CCL2 CCL22 CCL3 CCL4 CD160 CD163 CD209 CD3D CD44 CD69 CD79A CD93 CDC42EP5 CDCP2 CDH15 CDH5 CDK2 CDKN1A CEACAM19 CEACAM8 CEBPB CEBPD CENPK CES1 CFAP157 CFAP53 CFH CFI CFP CHEK2 CHI3L1 CHI3L2 CHRNA10 CHRNB4 CHRNG CISH CLCF1 CLCNKA CLDN14 CLDN2 CLEC10A CLEC12A CLEC1A CLEC2B CLEC4A CLEC4E CLEC4F CLEC4M CLEC5A CLIC1 CMTM2 CNGA1 CNR2 COL1A1 COL4A1 COL4A2 COMP COX6B2 CP CRABP2 CRISPLD2 CRYBB2 CRYBG2 CSAG1 CTAGE6 CTRB2 CTRC CUZD1 CXCL1 CXCR1 CXCR2 CXCR3 CYP1B1 CYP2A7 CYP2C19 CYP2F1 DCAF4L1 DDX53 DEFA1B DEPP1 DIO1 DIO3 DLK1 DLX4 DNAH11 DPPA4 DRD4 DTX3L DUOX2 DUOXA1 DYNLT4 EBF3 ECHDC2 ECSCR EDAR EDDM13 EDN1 EFNA4 EGFLAM EIF4EBP1 EMP1 EMP3 EMX2 ENPEP ENTREP1 EPB42 EPHA1 EPHA2 EPPIN ERVV-1 ESM1 ESRP2 EZH2 F2 F2RL3 F3 FABP1 FABP2 FABP5 FAM110D FAM151A FAM167B FAM180A FAM181A FAM186A FAM229A FAS FBLIM1 FCGR1A FCGR3A FCGR3B FCN3 FGF2 FGF23 FGFRL1 FLACC1 FLT1 FMO1 FMO2 FMO3 FOSL1 FOXD4L4 FOXH1 FOXL2NB FPR1 FSD2 FSIP2 FSTL1 FSTL3 FTCD FUT2 FUT6 FXYD2 FZD2 GABRE GABRR2 GADD45A GADD45B GARIN1A GBP1 GBP2 GCNA GCNT3 GDF15 GFY GIPR GJA4 GJA9 GK3 GLI1 GLI2 GLIPR1L1 GLIS2 GLIS3 GNAT1 GNRH2 GOLGA6A GOLGA6L10 GOLGA6L4 GP1BB GPR148 GPR171 GPR18 GPR183 GPR4 GPR84 GPRC5A GRAPL GRHL3 GRIFIN GRK7 GSDMB GZMB GZMM HAMP HAP1 HAPLN3 HAS2 HASPIN HBA1 HBA2 HBB HBE1 HBG2 HCAR3 HCRTR1 HELZ2 HEMGN HES7 HGF HHLA1 HIC1 HIF3A HILPDA HS3ST3B1 HSD11B2 HSD17B2 HSD3B7 HSPA6 HYAL2 ICAM1 ICAM2 IFI16 IFI30 IFITM1 IFITM2 IFITM3 IGFBP4 IGFLR1 IGFN1 IGSF22 IGSF9B IHO1 IL15RA IL18BP IL18R1 IL18RAP IL1R1 IL2RB IL32 IL33R IL4R IL6 INHBA IQCJ IRF1 IRF7 IRGC ITGA10 ITGA5 ITGB3 ITGB4 ITPKC IYD KBTBD13 KCNA7 KCNE4 KCNJ15 KCNK15 KCNK6 KCNN4 KIAA0040 KIF4B KISS1 KLC3 KLK14 KLRC1 KRT81 KRTAP5-1 KRTAP5-10 KRTAP5-9 L1TD1 LAMB4 LCN10 LCN12 LCN2 LCN6 LGALS3 LIF LILRA5 LILRB3 LIMK2 LIN28A LMNTD2 LOXL1 LOXL2 LRG1 LRRC19 LRRC3 LRRC32 LRTM3 LSMEM1 LTA LTBR LVRN LY96 LYG2 MAB21L3 MAFF MAGEA12 MAK MAP3K6 MCEMP1 MEDAG MEOX1 MEX3A MGAM2 MGP MICA MMP10 MOGAT2 MPIG6B MPP4 MPZL2 MRAP MS4A2 MSH4 MT-ATP6 MT-CO1 MT-CO2 MT-CO3 MT-ND1 MT-ND2 MT-ND3 MT-ND4 MT-ND4L MT-ND5 MT-ND6 MT1A MT1E MT1F MT1G MT1H MT1M MT1X MT2A MTFR2 MTHFD2 MUC1 MUC4 MUC6 MX2 MYBPH MYC MYD88 MYL7 MYO1G MYOCOS MYOG MYOM3 MYRFL NAGS NAMPT NANOG NANOGP8 NANOS2 NFE2 NFIL3 NFKB2 NKTR NMI NOD1 NOD2 NOS3 NPAP1 NPAS4 NPC1L1 NPIPA5 NPIPB12 NPIPB3 NPIPB6 NTN5 NUPR1 NXPE1 OASL OC90 OLAH ONECUT3 OPN1SW OR10A2 OR10A4 OR10A5 OR11H4 OR1B1 OR1D2 OR2A1 OR2A42 OR2A7 OR2AT4 OR2D3 OR2G6 OR3A3 OR51M1 OR52W1 OR6V1 OR7A5 OSMR OVCH1 OXT OXTR P2RX2 P2RY6 PABPN1L PARP9 PATE3 PAX1 PCDHA9 PDLIM1 PDLIM4 PDPN PDZK1IP1 PECAM1 PERCC1 PERM1 PGC PGCKA1 PGF PI15 PIRT PKD1L3 PLA1A PLA2G2A PLA2G4E PLAC8L1 PLAUR PLEKHA4 PLEKHG2 PLIN2 PLIN5 PLOD2 PLP2 PLSCR1 PMEL PMFBP1 PNP PODNL1 POLQ POTEC POU4F1 POU5F1B POU5F2 PPBP PPEF2 PPIAL4C PPP1R13L PPP1R17 PPP1R18 PRB1 PRB2 PRF1 PRG4 PROP1 PRPH PRRT1B PRRX2 PRSS37 PRSS50 PRSS55 PRX PSAPL1 PSG11 PTGER1 PTGIR PTGS2 PXDC1 PXDN PXN PYDC5 PZP RAB13 RAB20 RAB34 RAD21L1 RAD51AP2 RAD54L RAMACL RAX RAX2 RBM44 RCVRN RDH10 REELD1 REG1A RELL1 RFLNB RGL3 RGS16 RHBG RHD RHOD RHOXF2 RNASE10 RNASE2 RNF113B RNF122 RNF148 RNPC3 RSPH10B RSPH6A RUFY4 S100A11 S100A16 S100A2 S100A3 S100A4 S100A8 S100A9 S100P S1PR3 SAA2 SACK1E SACK1G SAP25 SAPCD1 SBNO2 SCARA3 SCX SDS SEC14L3 SECTM1 SELE SELP SEMA3F SERPINA1 SERPINA3 SERTAD1 SFN SFTPB SH2B2 SH2D2A SH2D3A SH2D7 SHC1 SHOC1 SIGIRR SIGLEC9 SIK1 SLC11A1 SLC12A3 SLC16A3 SLC22A11 SLC22A13 SLC22A31 SLC23A3 SLC25A2 SLC28A2 SLC28A3 SLC2A4 SLC2A4RG SLC35G5 SLC39A14 SLC44A4 SLC4A1 SLC52A1 SLC52A3 SLC5A10 SLC7A9 SLCO4A1 SMAD6 SMCO2 SMIM3 SMLR1 SMTN SMTNL1 SMYD1 SOCS1 SOCS3 SPAAR SPACA4 SPAG17 SPATA12 SPATA31A7 SPDYA SPDYE10 SPDYE12 SPDYE16 SPDYE21 SPDYE5 SPDYE9 SPEM3 SPHK1 SPIB SPINK2 SPMIP8 SPOCD1 SRARP SRGN SRPX2 STAC3 STC1 STEAP4 STH STON1-GTF2A1L STX11 STYXL2 SULT1A3 SULT1A4 SULT1B1 SULT1C2 SUMO4 SYCP3 SYTL1 TAGLN2 TAP1 TAT TBC1D26 TBC1D3D TBC1D3I TBX15 TCAF2 TCP10L TEAD2 TEAD3 TEAD4 TEDDM1 TEKT3 TEKT5 TERT TES TFPI TFPI2 TGFB3 TGFBI TGIF1 TGM2 THBS1 THRSP TIMP1 TINAG TIPARP TKTL1 TLCD1 TLCD2 TLR2 TLR9 TM4SF1 TM4SF18 TMBIM1 TMEM184A TMEM213 TMEM238L TMEM61 TMEM92 TMPRSS11A TMPRSS12 TMPRSS3 TNFRSF10A TNFRSF10B TNFRSF10D TNFRSF11B TNFRSF12A TNFRSF13B TNFRSF17 TNFRSF1A TNFRSF6B TNNI3 TOPAZ1 TPH1 TPSAB1 TRAF3IP2 TREH TREM1 TRIM47 TRIM56 TRIM74 TRIM75 TRIP10 TRPV4 TSKU TSPYL6 TTC6 TTLL6 TUBB6 TXK TYMP UBL4B UBQLN3 UBQLNL UCP3 USP17L2 USP17L7 VAMP5 VASN VAX1 VCX VEGFA VSIG10L2 VSIG4 VSIG8 VTCN1 WFIKKN1 XAF1 YBX3 ZBTB42 ZC3H11D ZDHHC19 ZFP36 ZIC1 ZNF114 ZNF442 ZNF534 ZNF66 ZNF878

Column: DataSheet1.xlsx-Table_S3-Major_Depressive_Disorder
Genes (23): APOL4 BAG3 CCL3L3 CCL4 CCL4L2 CHI3L1 CP CPS1 ELF3 FREM2 GPR183 LCN2 MGAM MGAM2 MYBPH MYL2 NPAS4 NPC1L1 PRF1 REG1A SERPINA3 UBE2C VTCN1

Column: DataSheet1.xlsx-Table_S3-Schizophrenia
Genes (602): ACOT6 ACSL5 ACY3 ADAMTS9 ADAMTSL4 ADGRE1 ADGRE2 ADGRG3 ADH1B AGER ALAS2 ALLC ALX3 AMBP AMN ANGPT2 ANGPTL4 ANKRD1 ANKRD20A1 ANKRD36 ANKRD62 ANKS4B ANPEP APCDD1L APOA1 APOBEC2 APOBEC3A APOBEC4 APOL1 APOL4 AQP1 AQP12A ARHGEF39 ATAD3C ATP5MGL ATP6V1B1 BAG3 BCL2A1 BCL2L12 BCL3 BCO1 BEST2 BEST3 BIK BLID BOLL C10orf62 C11orf52 C12orf56 C16orf90 C17orf114 C17orf78 C19orf18 C19orf33 C1QB C1R C22orf15 C2orf66 C7 C9orf152 C9orf153 CA1 CALCA CALML4 CAPN12 CASP4 CATSPERH CATSPERZ CAV3 CCDC17 CCDC175 CCDC18 CCDC194 CCDC200 CCDC81 CCL2 CCL22 CCL3 CCL4 CCL4L2 CCNA2 CD160 CD163 CD177 CD300E CD69 CD93 CDC42EP5 CDK2 CEACAM19 CEBPD CEP152 CEP295NL CFAP100 CFAP299 CFAP53 CFB CFH CFI CGAS CHI3L1 CHI3L2 CHRNA10 CHRNG CIMAP1A CIMAP1D CISH CKM CLCF1 CLDN14 CLDN19 CLDN2 CLEC12A CLEC18C CLEC1A CLEC2B CLEC4E CLEC4F COL4A1 COLEC11 COMP COX6B2 CP CPB2 CR1 CRHBP CRISPLD2 CRYAA CRYBB2 CSF3 CTAG2 CTRB1 CTRB2 CTRC CUZD1 CXCL1 CXCL10 CXCL6 CXCR1 CXCR2 CXCR3 CYP19A1 CYP21A2 CYP2F1 DCAF4L1 DEPP1 DIO1 DLX4 DSG3 DTHD1 E2F2 EBF3 EDDM13 EDN1 EFCAB13 EGR1 EGR2 ELF5 EMP1 EN2 ENPEP EPB42 EPGN EPPIN ERFL ERVV-1 ESRP2 F13A1 F2 FABP2 FABP4 FAM111B FAM151A FAM167B FAM186A FAM20A FCER2 FCGBP FCGR3B FCN1 FCRL1 FERMT3 FFAR1 FFAR3 FGA FGB FGF23 FGG FGR FITM1 FLACC1 FOS FOSB FOSL1 FOXH1 FPR1 FPR2 FSD2 FSIP2 FUT2 FUT3 FXYD2 G0S2 GABRE GBP1 GBP2 GCM1 GCNA GCNT3 GCNT7 GGT5 GJA9 GK3 GMNC GNAT1 GOLGA6L10 GP1BB GPBAR1 GPR148 GPR171 GPR18 GPR183 GPR35 GPR4 GPR84 GPRC5A GPX2 GRAPL GRK7 GZMB GZMH GZMM H1-3 H2AC17 H2AP H2BC14 HAMP HBA1 HBA2 HBB HBD HBG2 HCAR2 HCAR3 HES7 HGF HIC1 HIF3A HILPDA HLA-DQB2 HMOX1 HOXC4 HP HS3ST3B1 HSD17B2 HSD3B1 HSD3B7 HSPB1 HSPB9 HTR3E ICAM1 IFI30 IFITM1 IFITM2 IFITM3 IFNA2 IHO1 IL10 IL18R1 IL18RAP IL1A IL1B IL1R1 IL1R2 IL21R IL2RB IL33R IL4R IL6 INSL5 IQCF3 IRF4 ITGA10 ITGA5 ITGB3 ITGB4 JCHAIN KBTBD13 KCNE4 KCNJ15 KCNK15 KDF1 KIAA0040 KIF19 KIF4B KLK14 KLRK1 L1TD1 LAMP3 LCN10 LCN6 LDHC LEFTY2 LENEP LGALS3 LGALS4 LIF LILRA5 LILRB3 LIN28A LMX1B LRG1 LRRC19 LRRC74B LRTM3 LSMEM1 LTA LYG2 LYZ MAK MCEMP1 MEOX1 METTL21C MFRP MGP MIA MICB MKI67 MLKL MLPH MMP19 MOGAT2 MPIG6B MPZL2 MS4A2 MS4A6A MT-CO1 MT-ND1 MT-ND4 MT-ND5 MT-ND6 MT1A MT1M MT1X MT2A MUC1 MUC12 MUC17 MUC3A MUC4 MUC6 MYBL2 MYBPH MYH6 MYL7 MYO1G MYOCOS MYOG MYRFL MZB1 NANOG NANOGP8 NANOS2 NDUFC2-KCTD14 NEUROD4 NFKB2 NKG7 NLRP6 NMUR2 NOD2 NPAS4 NPC1L1 NPFF NPIPA3 NPIPB15 NPIPB6 NPIPB8 NQO1 NR4A1 NR4A2 NR4A3 NUP210L NXPE1 OC90 OLAH OLR1 OPN1SW OR10A2 OR10A4 OR10A5 OR10K1 OR1A1 OR1D2 OR1I1 OR2A1 OR2A42 OR2A7 OR2AT4 OR2G6 OR2T12 OR3A1 OR3A3 OR51M1 OR6B3 OR6V1 OR7A5 OSMR OTOS P2RY12 P2RY6 PAIP2B PATE3 PDLIM1 PDZK1IP1 PEAK3 PERCC1 PGC PI15 PKD1L3 PLA1A PLA2G2A PLAC8 PLAUR PLEKHA4 PLEKHN1 PLGLB1 PMEL POTEC POTEF POTEM POU4F1 POU5F1B POU5F2 PPBP PPEF2 PPIAL4C PPP1R17 PPP1R27 PRF1 PRG4 PROP1 PRPH PRRT1B PRSS37 PRSS50 PSAPL1 PSG11 PSG6 PTGER1 PTGIR PTK6 PZP RAET1E RAMACL RASSF6 RAX RAX2 RCVRN RGPD1 RGSL1 RHBG RHD RHOXF2 RNASE2 RNASE3 RNF113B RNF43 RPA4 RSPH6A RUFY4 S100A12 S100A3 S100A8 S100A9 S100P SAA1 SAA2 SACK1E SAP25 SAPCD1 SECTM1 SELE SELP SERPINA1 SERPINA3 SERPINA5 SERPINC1 SERPINE1 SERPINH1 SFN SFTPB SGO1 SHOC1 SIX1 SIX2 SLA2 SLAMF8 SLC10A1 SLC11A1 SLC12A3 SLC13A4 SLC14A1 SLC22A12 SLC22A8 SLC23A3 SLC26A7 SLC28A3 SLC35G5 SLC44A4 SLC4A1 SLC52A1 SLC52A3 SLC5A10 SLC5A5 SLC7A9 SLCO4A1 SLFNL1 SMAD6 SMLR1 SMTNL1 SOCS1 SOCS3 SPAAR SPACA4 SPACDR SPAG17 SPATC1 SPDYA SPDYE10 SPDYE16 SPDYE17 SPDYE21 SPDYE2B SPDYE5 SPEM3 SPOCD1 STC1 STEAP4 STH STMND1 SULT1A3 SULT1A4 SULT1B1 SUMO4 SYCP3 SYNE4 SYTL1 TAS2R39 TAS2R42 TAT TBX15 TCAP TCP10L TEAD3 TEAD4 TEDDM1 TGFB3 TGM2 THBS1 THRSP TIMP1 TKTL1 TLCD2 TLDC2 TLR2 TLR8 TLR9 TMEM184A TMEM213 TMEM92 TMPRSS11A TMPRSS12 TMPRSS3 TNFRSF10A TNFRSF10D TNFRSF11B TNFRSF12A TNFRSF17 TNFRSF1A TNFRSF6B TNFSF12-TNFSF13 TNFSF14 TPRX1 TREH TREM1 TSACC TTLL6 TUBB1 TXK TYMP UHRF1 UNC45B VCX VHLL VSIG10L2 VSIG4 VTCN1 YBX3 ZFP36 ZFP57 ZNF750 ZNF878
